Gene lists read by software from the paper's tables and supplementary files (Rummagene). Names were converted to human gene symbols, whatever the organism studied; row order is not kept.

Genes (666): ABCC2, ACBD3, ADAM10, ADK, AFF4, AFG3L2, AKAP10, AKAP13, AKIRIN2, ALG6, ANAPC5, ANGPT1, ANKIB1, ANKRD13C, ANKRD28, ANXA2, AP1AR, AP1G1, AP4E1, APC, API5, APOO, APP, AQR, ARHGAP11B, ARHGAP12, ARL8B, ARMC8, ASH1L, ASPM, ATAD1, ATE1, ATF1, ATF2, ATF6, ATG4C, ATL2, ATP5PF, ATR, ATXN2, AVL9, B3GALNT2, BACE2, BARD1, BDP1, BECN1, BIRC6, BLTP3A, BMP2K, BOD1L1, BPTF, BRCC3, BRD10, BRPF1, BTAF1, BTBD1, BUB1B, BUB1B-PAK6, C2CD5, C5orf22, C5orf34, CAAP1, CAB39, CANX, CAPN7, CASD1, CBFB, CCDC138, CCDC6, CCDC91, CCNE2, CCT3, CD109, CD44, CD55, CDC16, CDC23, CDC42BPA, CDC42SE2, CDC5L, CDC7, CDCA2, CDCA7L, CDK12, CDK13, CDK17, CENPC, CENPK, CENPQ, CEP152, CEP170, CEP192, CEP295, CEP72, CEP95, CHD1, CHEK1, CHSY1, CKAP5, CLPX, CMSS1, CNOT1, COA1, COPS3, CORO1C, CPLANE1, CPNE8, CREB3L2, CREBZF, CSDE1, CTDSPL2, CTNNAL1, CXADR, DBT, DCAF1, DCAF10, DCBLD2, DCP1A, DCTN4, DCUN1D4, DDHD2, DDX1, DDX31, DDX42, DENND1B, DHCR24, DHX32, DIP2B, DIS3L, DNAJB14, DNAJC3, DNAJC6, DNM1L, DNMBP, DOCK5, DRAM1, DRAM2, DROSHA, E2F7, ECT2, EFEMP1, EFR3A, EIF2AK2, EIF2AK4, EIF2D, EIF3A, EIF3B, EIF4B, ELP1, EMC2, EMSY, ENOSF1, ENTPD7, EP300, EPC2, EPRS1, ERCC3, ERCC6, ERCC6L2, ERI1, ETV5, EWSR1, EXO1, EXOC2, EYA4, FAM13B, FAM20B, FAM3C, FAM91A1, FAS, FBXL4, FBXO22, FBXO28, FBXO38, FBXW2, FCHO2, FER, FGF2, FLVCR1, FNBP1L, FNBP4, FNDC3A, FOXJ3, FRS2, GALK2, GAPVD1, GATAD2B, GDAP2, GEMIN4, GEMIN5, GFM1, GFOD1, GFPT1, GGNBP2, GIGYF2, GLOD4, GLUD1, GNA13, GNAQ, GNB4, GNL2, GPATCH8, GPCPD1, GTF2E2, HACD2, HBS1L, HECTD1, HERC1, HIBADH, HIPK1, HLTF, HMG20A, HMGXB4, HNRNPA2B1, HNRNPUL1, HPS5, HSD17B4, IBTK, ICE2, IDE, IFI16, IFT25, IGF2BP1, IL13RA1, IL20RB, IL6ST, ILF3, IMMT, IMPA1, IMPA2, INTS10, INTS13, INTS8, IPO11, IPO8, ITGAV, ITPR1, ITPRIP, IVNS1ABP, KCNK1, KCTD3, KDM3A, KDM5A, KDM6A, KIF11, KIF13A, KIF14, KIF18A, KIF21A, KLHL20, KMT2E, KNL1, KPNA3, KRIT1, KYNU, LAMP2, LARP4, LATS1, LCLAT1, LDHB, LGR4, LIMD1, LIN54, LIN9, LMBR1, LONRF3, LPCAT1, LPCAT3, LPGAT1, LPP, LRIG2, LRP8, LRPPRC, LRRC40, LRRFIP2, LSM12, LSM14A, LTN1, MACROH2A1, MAN2A1, MAP2K1, MAP2K4, MAP3K1, MAP3K21, MAP4K3, MAP4K4, MAP4K5, MAPK14, MARCHF1, MARCHF6, MARCHF7, MARK1, MASTL, MATR3, MBTD1, MCM10, MCM8, MDN1, MED13, MED13L, METTL15, MGA, MGST3, MIGA1, MIS18BP1, MLH1, MMS22L, MNAT1, MOCOS, MON2, MPDZ, MPHOSPH9, MRE11, MRPL1, MRPL3, MRPL42, MSH3, MSRB3, MTBP, MTCL1, MTFMT, MTFR1, MTFR2, MTMR12, MTMR2, MTR, MYBL1, MYBL2, MYO10, MYSM1, NAA15, NAA16, NAA25, NAA35, NAF1, NCAPG, NCBP1, NCK1, NCKAP1, NCOA2, NCOA6, NDC80, NDEL1, NDFIP1, NDFIP2, NDUFA12, NDUFAF2, NECAP1, NEIL3, NEMF, NEXN, NF1, NFAT5, NFKBIZ, NHLRC2, NHS, NIPBL, NLK, NLN, NNT, NOC3L, NOP2, NOTCH2, NPAT, NPLOC4, NR2C1, NSD3, NUDCD1, NUFIP1, NUFIP2, NUP133, NUP160, NUP85, NUSAP1, OBI1, OFD1, OGA, OPA1, ORC1, ORC2, ORC5, OSBPL10, OSBPL8, OSMR, OTUD4, OXCT1, P4HA1, PALMD, PALS1, PAM, PAN3, PAPSS2, PARP1, PARP6, PARPBP, PATL1, PBRM1, PCBD2, PCM1, PCSK9, PDCD6IP, PDS5A, PDSS1, PHF20L1, PHIP, PHTF1, PHTF2, PKM, PKN2, PLS3, PLSCR1, POGZ, POLD3, POLG2, POLQ, POLR1B, POLR2C, POLR3B, POLR3F, POP1, PPFIBP1, PPM1G, PPP3CC, PPP4R3A, PREP, PRKAA1, PRKACB, PRKCI, PRKD3, PRKDC, PRRC2C, PSIP1, PSMD1, PSME3IP1, PSME4, PSMG1, PTBP2, PTER, PTPN11, PTPN12, PTPN2, PTPN4, PTPRJ, PUM2, PUM3, PUS7, PYROXD1, QRICH1, QTRT2, R3HDM1, RAB10, RAB28, RAB31, RAB4A, RABEP1, RABGAP1, RAD54L, RALGAPB, RARS1, RARS2, RASA2, RASSF9, RAVER2, RB1CC1, RBBP6, RBM10, RBM25, RBM41, RBM6, RC3H2, RCL1, RECQL, REEP3, REL, RELCH, RFX7, RHOBTB3, RIC1, RIF1, RIPK2, RNF111, RNF13, RNF14, RNF2, RNPS1, ROR1, RPLP0, RPN2, RPRD1A, RPRD1B, RREB1, RTTN, RYK, SACK1B, SACM1L, SCAF11, SCAF8, SCFD1, SDAD1, SDR16C5, SEC23A, SEC24B, SEC31A, SEC63, SENP1, SEPTIN7, SETD9, SFXN1, SGO1, SH2D4A, SH3RF1, SHCBP1, SHLD2, SHPRH, SIRT1, SKA3, SKIC3, SLC16A6, SLC1A3, SLC22A15, SLC25A13, SLC30A6, SLC35F5, SLC36A4, SLC38A1, SLC39A10, SLC39A8, SLC71A2, SLC7A2, SMAD5, SMCHD1, SMG5, SMURF2, SMYD2, SNRNP40, SOAT1, SOCS5, SON, SOS1, SPATS2, SPIN1, SPRED1, SPTSSA, SRD5A1, SS18, ST13, ST7L, STIL, STIP1, STXBP3, STXBP5, SUCLA2, SUCO, SUPT16H, TAF2, TAMM41, TARBP1, TATDN1, TAX1BP1, TBC1D23, TBL1X, TCEA1, TCERG1, TCOF1, TERF1, TGFBR2, THOC1, TIA1, TJP1, TM2D3, TMEM161B, TMEM165, TMEM209, TMEM267, TMEM39A, TMEM68, TMEM87A, TMX3, TNKS2, TNPO3, TNRC6A, TOP2B, TOPBP1, TOPORS, TOR1AIP1, TPP2, TRAM1, TRIM24, TRIM26, TRIM37, TRIT1, TRMT11, TRPM7, TSEN2, TSTD2, TTC14, TTC17, TTC21B, TTC3, TUBGCP3, TUBGCP4, TUT7, U2SURP, UBA1, UBAP2, UBE2E3, UBE2G1, UBE2G2, UBE2R2, UBR2, UGGT2, UHRF2, UIMC1, UPF2, UPF3A, URB1, URB2, USP10, USP24, VAPB, VEZT, VIRMA, VKORC1L1, VPS36, VPS37A, VPS45, VPS54, VWDE, WASHC4, WASHC5, WBP4, WDR4, WDR43, WDR44, WDR74, WDR75, WDR76, WWC2, WWP1, XIAP, XPO1, XPO7, XPR1, XRCC2, XRN1, YEATS4, YLPM1, YME1L1, YTHDC2, YWHAG, ZBTB35, ZC3HAV1, ZFR, ZFX, ZKSCAN1, ZMPSTE24, ZMYM4, ZNF106, ZNF33B, ZNF431, ZNF507, ZNF714, ZNF782, ZW10, ZYG11A, ZZZ3
Column: mmc2.xlsx-688_genes-Table_S1_List_of_the_688_genes_found_in_Figure_2_to_have_premature_tarmination
Caption: replicate 2, with a substantial overlap of 688 genes in common (Figures 2D and **Table S1**)  Table S1. DAVID analyses of the genes affected by premature termination, related to Figure 2

Genes (38): ATF2, ATR, BARD1, BOD1L1, BRCC3, CDC5L, CHEK1, E2F7, EMSY, EPC2, ERCC3, ERCC6, ERCC6L2, EXO1, EYA4, ID1, MCM10, MCM8, MLH1, MMS22L, MRE11, MSH3, NEIL3, PARP1, PARPBP, POLQ, PRKDC, PSME4, RAD54L, RBBP6, RIF1, SHPRH, SUPT16H, TOPBP1, TOPORS, UIMC1, USP10, XRCC2
Column: mmc2.xlsx-DAVID_Keyword_DNA_damage-Table_S1_List_of_DNA_damage-related_genes_from_the_list_of_the_688_genes_that_were_found_to_show_premature_termination_related_to_Figure_2
Caption: replicate 2, with a substantial overlap of 688 genes in common (Figures 2D and **Table S1**)  Table S1. DAVID analyses of the genes affected by premature termination, related to Figure 2

Genes (32): ATR, BARD1, BOD1L1, BRCC3, CDC5L, CHEK1, EMSY, EPC2, ERCC3, ERCC6, ERCC6L2, EXO1, EYA4, ID1, MCM8, MLH1, MMS22L, MRE11, MSH3, NEIL3, PARP1, PARPBP, POLQ, PRKDC, PSME4, RAD54L, SHPRH, SUPT16H, TOPBP1, UIMC1, USP10, XRCC2
Column: mmc2.xlsx-DAVID_Keyword_DNA_repair-Table_S1_List_of_DNA_repair_related_genes_from_the_list_of_the_688_genes_that_were_found_to_show_premature_termination_related_to_Figure_2
Caption: replicate 2, with a substantial overlap of 688 genes in common (Figures 2D and **Table S1**)  Table S1. DAVID analyses of the genes affected by premature termination, related to Figure 2

Genes (57): ANAPC5, ARL8B, ASPM, BECN1, BIRC6, BRCC3, BUB1B, CCNE2, CDC16, CDC23, CDC5L, CDC7, CDCA2, CDCA7L, CDK13, CENPC, CHEK1, CKAP5, E2F7, ECT2, EIF2AK4, EP300, ID1, KIF11, KIF13A, KMT2E, KNL1, LATS1, LIN54, LIN9, MASTL, MCM8, MIS18BP1, MLH1, MNAT1, MTBP, NCAPG, NDC80, NIPBL, NPAT, NUSAP1, PDCD6IP, PDS5A, PKN2, POGZ, RABGAP1, RB1CC1, REEP3, RIF1, SEPTIN7, SGO1, SKA3, SON, SPIN1, TERF1, UHRF2, ZW10
Column: mmc2.xlsx-DAVID_Keywords_Cell_cycle-Table_S1_List_of_cell_cycle_related_genes_from_the_list_of_the_688_genes_that_were_found_to_show_premature_termination_related_to_Figure_2
Caption: replicate 2, with a substantial overlap of 688 genes in common (Figures 2D and **Table S1**)  Table S1. DAVID analyses of the genes affected by premature termination, related to Figure 2

Genes (56): ANXA2, AQR, CDC5L, CSDE1, DDX1, DDX31, DDX42, DIS3L, DROSHA, EIF2AK2, EIF2AK4, EIF3A, EIF3B, EIF4B, EPRS1, ERI1, EWSR1, GEMIN5, HNRNPA2B1, HNRNPUL1, ID1, IGF2BP1, ILF3, LARP4, LRPPRC, MATR3, NAF1, NOP2, NUFIP1, NUFIP2, PATL1, PTBP2, PUM2, PUM3, RAVER2, RBM10, RBM25, RBM41, RBM6, RC3H2, RNPS1, SCAF8, SON, TARBP1, THOC1, TIA1, TNRC6A, TRMT11, U2SURP, UPF2, UPF3A, XPO1, XRN1, YTHDC2, ZC3HAV1, ZFR
Column: mmc2.xlsx-DAVID_Keyword_RNA_binding-Table_S1_List_of_RNA_binding_related_genes_from_the_list_of_the_688_genes_that_were_found_to_show_premature_termination_related_to_Figure_2
Caption: replicate 2, with a substantial overlap of 688 genes in common (Figures 2D and **Table S1**)  Table S1. DAVID analyses of the genes affected by premature termination, related to Figure 2

Genes (19): AQR, CDC5L, CDK12, CDK13, GEMIN4, GEMIN5, HNRNPA2B1, ID1, NCBP1, PTBP2, RBM10, RBM25, RNPS1, SCAF11, SCAF8, SNRNP40, SON, THOC1, WBP4
Column: mmc2.xlsx-DAVID_Keyword_Splicing-Table_S1_List_of_splicing_related_genes_from_the_list_of_the_688_genes_that_were_found_to_show_premature_termination_related_to_Figure_2
Caption: replicate 2, with a substantial overlap of 688 genes in common (Figures 2D and **Table S1**)  Table S1. DAVID analyses of the genes affected by premature termination, related to Figure 2

Paper: PMC9468413
